Gene lists read by software from the paper's tables and supplementary files (Rummagene). Names were converted to human gene symbols, whatever the organism studied; row order is not kept.

Genes (17): ACAT2, CYP51A1, FASN, FDFT1, FDPS, GGPS1, HMGCR, HMGCS1, IDI1, INSIG1, LDLR, LSS, MVD, MVK, PDSS2, SQLE, SREBF2
Column: bjc20126x2.doc-1-Symbol
Caption: Click here for additional data file

Genes (31): AURKA, AURKB, BIRC5, BUB1, BUB1B, CCNA2, CCNB1, CCNB1IP1, CCNB2, CCNB3, CDC25A, CDC25C, CDC45, CDC7, CDCA2, CDCA3, CDCA5, CDCA8, CDK1, CDKN1A, CDKN2C, CDKN3, INCENP, MCM10, MCM2, MCM3, MCM4, MCM5, MCM6, PCNA, PLK1
Column: bjc20126x2.doc-2-Symbol
Caption: Click here for additional data file

Paper: PMC3322964
